Source: Rummagene, which extracts columns of genes from supplementary tables. Genes are given as human symbols even where the study used another organism, and not in the table's order.

Genes (6): NRG1 ADGRB3 GBE1 SLC4A7 WRN ROBO1
Column: 13058_2020_1377_MOESM2_ESM.xlsx-Supp_Table_4_all_SVs_in_250-Unnamed_29
Caption: be described elsewhere. Eighty-eight percent tumours were primary, 12% metastatic at sampling (Supplementary Tables **3**)  Additional file 2: Supplementary Table 1. Match of fusion cDNA AF009227, originally reported by Schaefer et al. [11], to Reference genome. Supplementary Table 2. Exons of PPP6R3, TENM4, NRG1. Supplementary Table 3. Fusions of NRG1 in 571 breast cancers. Supplementary Table 4. All NRG1 rearrangements in first 250 breast cancers

Genes (13): MICAL3 C12orf75 ADAM32 HEATR6 ARHGAP39 RGS9 FAM91A1 UNC5D RAD23A ST18 NRG1 RB1CC1 POFUT3
Column: 13058_2020_1377_MOESM2_ESM.xlsx-Supp_Table_4_all_SVs_in_250-Unnamed_31

Paper: PMC7788813
